Gene lists read by software from the paper's tables and supplementary files (Rummagene). Names were converted to human gene symbols, whatever the organism studied; row order is not kept.

Genes (8): MAPK8 CTNNB1 BCL2L1 NFE2L2 FOXO3 BCL2 TP53 AKT1
Column: fnagi-14-1058780.nxml--Symbol
Caption: binding energy between 5 core targets and Cordycepin were less than −5 kJ/mol, respectively (**Table 2**)  Molecular docking parameters of cordycepin core targetsAKT1BCL2L1MAPK8FOXO3CTNNB1

Genes (5): BCL2L1 CTNNB1 FOXO3 MAPK8 AKT1
Column: fnagi-14-1058780.nxml--Target
Caption: binding energy between 5 core targets and Cordycepin were less than −5 kJ/mol, respectively (**Table 2**)  Molecular docking parameters of cordycepin core targetsAKT1BCL2L1MAPK8FOXO3CTNNB1

Paper: PMC9817107
